Source: Rummagene, which extracts columns of genes from supplementary tables. Genes are given as human symbols even where the study used another organism, and not in the table's order.

Genes (10): AFF2, AKT1, APC, ARID1A, BRAF, CASP8, CBFB, CCND1, CDH1, CDK4
Column: oncotarget-05-9952.nxml--Genes_in_Breast_Cancer_Panel

Genes (9): CDKN1B, CEP164, CTCF, EGFR, ERBB2, FGFR1, GATA3, GIGYF2, HERC1
Column: oncotarget-05-9952.nxml--Unnamed_1

Genes (10): KMT2C, KRAS, MAP2K4, MAP3K1, MDM2, MYC, NOTCH1, NR1H2, PAK1, PIK3CA
Column: oncotarget-05-9952.nxml--Unnamed_2

Genes (10): PIK3R1, PTEN, PTPRD, RB1, RBMX, RPS6KA1, RUNX1, SF3B1, TBL1XR1, TBX3
Column: oncotarget-05-9952.nxml--Unnamed_3

Paper: PMC4259450
